Gene lists read by software from the paper's tables and supplementary files (Rummagene). Names were converted to human gene symbols, whatever the organism studied; row order is not kept.

Genes (35): ECT2, TFRC, FSTL1, LAMP3, PFN2, MB21D2, PIGX, RTP4, PARP14, IGF2BP2, RUVBL1, PLXNA1, DTX3L, FBXO45, MCM2, CPA3, PHLDB2, GOLIM4, YEATS2, P3H2, ABCC5, ATP2C1, MLF1, RNF168, RFC4, GNB4, RBP1, FAM43A, LRRC15, ATP1B3, CHST2, FNDC3B, GMPS, PDIA5, RSRC1
Column: cam40003-1085-sd2.docx-0-Gene_symbol

Paper: PMC4303177
